Paper: PMC12219632
Source: Rummagene, which extracts columns of genes from supplementary tables. Genes are given as human symbols even where the study used another organism, and not in the table's order.

Column: 41598_2025_5843_MOESM1_ESM.pdf-0-ABL1
Genes (46): BTG1 BCOR CD79B CD274 CCR6 CBFB BCL11A BCL7A ALK BIRC3 ACD BTG2 ASXL2 ARAF BCL2 BCL10 ARID2 CCND1 CBL ARID1B CASP8 CD22 CCNE1 CARD11 CCND3 BTK BLM APC CD58 ATM ARID1A ANKRD26 CALR BRAF B2M AKT1 CD28 CCND2 ASXL3 BCL6 BIRC2 BCORL1 CD70 ATRX ASXL1 CD79A

Column: 41598_2025_5843_MOESM1_ESM.pdf-0-CD83
Genes (44): CDK6 FAT3 ECSIT CREBBP EGFR EP300 FGFR2 CDKN2A FGFR1 CNOT3 CSF3R FAT4 ERBB3 CYLD CDKN1B ERBB2 CDKN2B CKS1B CUX1 DNMT3A EGR1 EGR2 ELANE ETV6 CTNNB1 EBF1 FBXW7 DDX3X DIS3 CSF1R CTCF CDK4 CHEK2 ETNK1 CXCR4 EZH2 CDKN2C CRBN DTX1 CEBPA FAT1 FAS CIITA DDX41

Column: 41598_2025_5843_MOESM1_ESM.pdf-0-FGFR3
Genes (43): JAK3 H2AC17 H2AC11 GPR34 FOXO1 HLA-C KDM6A ITPKB HLA-A GNAS IDH1 H1-5 H2BC12 IKZF3 GATA3 IKBKB IL2RG IRF8 H1-4 IDH2 GATA1 JAK2 H3C8 H3C2 JAK1 H1-3 FLT3 ID3 IKZF1 HLA-B GATA2 H2BC5 HRAS INPP5D IRF4 IL7R H1-2 GNA13 FOXP1 IRF1 HDAC9 IGH H2AC6

Column: 41598_2025_5843_MOESM1_ESM.pdf-0-KIK3R1
Genes (46): NF1 MSH2 MYD88 KLF2 MECOM NOTCH2 KLHL6 NF2 NFKBIE KMT2D LMO2 KIT NFKBIZ KRAS LTB MPL MPEG1 MGA NSD2 NTRK1 MAPK10 LCK NPM1 MED12 NFKB2 NRAS MSN MSH6 NOTCH1 NFKBIA NFKB1 MAP3K13 MCL1 KMT2C NFE2 LRRFIP1 MTOR P2RY8 MET MAP2K1 MAP3K1 MYC MEF2B MYB KMT2A MAP2K4

Column: 41598_2025_5843_MOESM1_ESM.pdf-0-PAX5
Genes (45): RCOR1 SAMD9L PTPN2 PTEN POU2AF1 PTPN4 RAD51 PTPN11 PTPRC PDCD1LG2 PTCH1 SETDB1 PIM1 PPM1D PTK2B PTPN23 PLCG2 SAMD9 PIK3CD PHF6 SETBP1 RPS15 PDS5B PRDM1 PTPRK SF3B1 PRPF8 RUNX1 ROS1 PDGFRA RAD21 RHOA SETD2 PIK3CB PTPRD PRKCB POU2F2 REL PDGFRB PTPN6 POT1 SF1 PIGA RASA2 RB1

Column: 41598_2025_5843_MOESM1_ESM.pdf-0-SGK1
Genes (45): TP53 TNFRSF14 SRSF2 SRC STK11 TET2 ZFP36L1 TET1 STAT6 U2AF1 TMSB4X SPEN SMARCB1 U2AF2 SH2B3 CDC50A THRAP3 SOCS3 SMARCA4 SMC1A SOCS1 XPO1 TERT TNFAIP3 TNF SRSF3 TCF3 SUZ12 SPIB STAT5B TRAF3 STAG2 STAT3 UBR5 TLR2 WT1 TBL1XR1 VAV1 TNFAIP2 TENT5C SYK SMC3 STAT5A ZRSR2 STAT1

Column: 41598_2025_5843_MOESM1_ESM.pdf-2-Unnamed_0
Genes (32): PIK3CB TET2 ERBB2 MAP2K1 INPP5D UBR5 CIITA MGA NFKB1 CTNNB1 DNMT3A SETD2 PRPF8 PRDM1 PTPN11 GATA1 ASXL3 EP300 DDX3X PIK3R1 PDGFRB FGFR3 FAS NOTCH1 SPEN BCOR APC CREBBP TP53 IRF1 BCORL1 IKZF3

Column: 41598_2025_5843_MOESM2_ESM.docx-1-Geneb
Genes (7): ASXL1 DNMT3A BCORL1 TP53 BCOR PTPN11 TET2
